Gene lists read by software from the paper's tables and supplementary files (Rummagene). Names were converted to human gene symbols, whatever the organism studied; row order is not kept.

Genes (10): TSG101, CNOT2, GNAO1, WDR46, GNAI2, CCDC159, ESRRA, WDFY2, PRKACA, LIF
Column: v1.xml-Table_1-Gene

Genes (7): LRP1, GRK2, GNAI2, ASTN2, AVPR1A, RETREG1, GAREM2
Column: v1.xml-Table_2-Gene

Genes (16): PTK2, LIF, RASGRP3, IL25, EAF2, MINDY3, ESPNL, RANGAP1, AKAP11, KCTD1, ZNF638, STX11, SLF1, JUP, GRK2, SBNO2
Column: v1.xml-Table_4-Gene

Paper: PMC12353506
